Source: Rummagene, which extracts columns of genes from supplementary tables. Genes are given as human symbols even where the study used another organism, and not in the table's order.

Genes (5): VIP, CARTPT, NOS1, GAL, TFF2
Column: 12031_2015_Article_537.pdf-3-Unnamed_0

Paper: PMC4529468
